Paper: PMC6826141
Gene lists read by software from the paper's tables and supplementary files (Rummagene). Names were converted to human gene symbols, whatever the organism studied; row order is not kept.

Column: ACEL-18-e13010-s005.xlsx-S_table_4-Supplemental_Table_4_DdPCR_assays_used_to_validate_variants_detected_during_deep_sequecing
Caption: Primers and probes for ddPCR were designed by the technical support at Bio‐Rad (Table **S4**)  Click here for additional data file
Genes (7): ERCC3, ATM, BRCA2, XPA, ERCC8, TERT, SIRT1

Column: ACEL-18-e13010-s006.xlsx-S_table_5-Unnamed_2
Caption: use functional ddPCR assays due to the nucleotide composition of the surrounding sequence (Table **S5**)  Click here for additional data file
Genes (8): XPA, TERT, SIRT1, BRCA2, CDKN2A, ERCC3, ATM, ERCC8

Column: ACEL-18-e13010-s007.xlsx-S_table_6-Unnamed_2
Caption: our manual check (BRCA2, chr13:32914714, c.6222C>T, H2074H). These 58 SM‐Vs are summarized in Table **S6**  Click here for additional data file
Genes (28): CDKN2A, ERCC8, FABP2, MSH2, ATM, RB1, WRN, LMNB1, KL, BRCA2, XPA, ERC2, TP63, IGF1R, TP53, SIRT1, LMNB2, TERT, RCE1, GTF2H5, ERCC2, RECQL5, BRINP1, ERCC6, BLM, IGF1, RECQL, ERCC3
